Paper: PMC11740427
Source: Rummagene, which extracts columns of genes from supplementary tables. Genes are given as human symbols even where the study used another organism, and not in the table's order.

Column: 13040_2024_Article_418.nxml-Table_1-Gene; 13040_2024_418_MOESM2_ESM.docx-0-Supplemental_Table_2
Genes (8): MPO, PIGQ, CACNA2D2, COL27A1, SQSTM1, P2RX7, ATP7B, DENND2C
